Paper: PMC12468517
Gene lists read by software from the paper's tables and supplementary files (Rummagene). Names were converted to human gene symbols, whatever the organism studied; row order is not kept.

Column: cimb-47-00685.nxml-Table_1-Pathway
Genes (17): NOX4 MPO SLC7A11 LDHA CDKN2A TXNRD1 GPX4 ACSL4 ALB ICAM1 P4HA1 SRXN1 CAV1 SLC40A1 IDO1 ELANE LPCAT3
